Paper: PMC8922967
Source: Rummagene, which extracts columns of genes from supplementary tables. Genes are given as human symbols even where the study used another organism, and not in the table's order.

Column: MGG3-10-e1884-s003.xlsx-Supplementary_Table_1-Unnamed_0
Caption: expert panel of Tohoku University Hospital, Sendai, Japan. The results are given in Supplementary **Table S1**  Tables S1–S3  Click here for additional data file
Genes (6): CDH1, RAD51D, PMS2, MST1R, TP53, TSC1
